Gene lists read by software from the paper's tables and supplementary files (Rummagene). Names were converted to human gene symbols, whatever the organism studied; row order is not kept.

Genes (18): GRIA1 GRID2 GRIN3B GRIK5 GRIK1 GRIN2A GRIN2B GRIN2D GRIA4 GRIK2 GRID1 GRIN3A GRIN2C GRIA2 GRIK4 GRIK3 GRIA3 GRIN1
Column: grid_variants_supplemental_revised_10-26-2023_final_rev_ddad188.pdf-0-Gene

Paper: PMC10840383
